Paper: PMC7131892 (part 75 of 222)
Gene lists read by software from the paper's tables and supplementary files (Rummagene). Names were converted to human gene symbols, whatever the organism studied; row order is not kept.

Column: NIHMS1554664-supplement-Sup_DataSet_4.xlsx-GO_ADHD_AB-Unnamed_14
Genes (261): ABL1, ACTB, ADCY2, ALDH1B1, ANAPC7, ARAP2, ARFRP1, ARID1B, ARRB2, ATP6V0B, ATP6V1D, AURKA, AXIN1, B3GNT3, BDNF, BFSP1, BID, BMPR2, BSN, CAB39, CACNG4, CAMK2B, CAPN1, CAPN3, CAV2, CAV3, CBX5, CC2D2A, CCNT2, CD74, CD84, CD9, CDC26, CDH10, CDK5, CDK6, CEND1, CENPF, CHRM1, COL11A1, COL4A2, COL5A3, CPEB3, CPS1, CRLF1, CRTC1, CRY2, CX3CL1, DCN, DDX20, DDX5, DEPDC5, DHX40, DLL4, DLX6, DMRTA2, DNAH5, DNAH9, DNAJA3, DNAJC3, DNM2, DPEP1, DZIP1, EDEM3, EEF2KMT, EHD3, EIF2AK4, EIF2B3, EIF3D, ELAVL1, ELL, ERBB3, FGF10, FGF23, FGFR2, FKBP1A, FKBP8, FOXH1, FOXP2, FTSJ3, FUT5, FUT8, FUT9, GABARAPL2, GABRA4, GALNT15, GDA, GLI2, GNAI2, GNAT1, GNB1, GREM1, GRK4, GSK3A, GUCA1A, HDAC4, HDAC9, HHLA2, HIF1A, HNRNPC, HRC, HSD17B6, HSP90AA1, HSP90AB1, HTR3A, HTR6, IDI1, IFNG, IFT52, IGF1, IL2, IMPDH1, INHBA, INPP5A, IPO5, KANK1, KANSL1, KCNAB2, KCNK16, KLF2, LAMB1, LAMB2, LAMC3, LHX3, LIM2, LIN28A, LRP2, LSM6, LTBP1, MAD2L2, MAP2K4, MAP2K6, MAP4, MAPRE3, MARCHF5, MARK2, MAVS, MBTPS1, METTL21C, MLH1, MMP9, MPC1, MRE11, MTRR, MYH11, MYOC, MYOM2, NBN, NFE2L2, NFYC, NR1H4, NR2E1, NR4A3, NRP1, NRP2, NRXN3, NSD1, OVOL2, P4HA1, P4HTM, PABPC1, PAFAH1B1, PAG1, PALM, PAX6, PAX7, PDE10A, PDE4D, PDE8B, PDGFB, PDGFRB, PGLYRP3, PHLPP1, PIAS2, PIK3C3, PIK3CG, PKD1, PKLR, PLAUR, PLEKHO1, PLOD3, PLXNB1, POLE2, PPARD, PPM1A, PPP1R15A, PRKAA1, PRKACA, PRKAR2A, RAB20, RAC2, RAD51C, RANBP3, RASGRP2, RBBP4, RDX, REST, RFX4, RIMS1, RINT1, RND2, RPLP0, RPS6KB1, SAMD4A, SATB2, SETD2, SGK1, SLC25A24, SLC26A7, SLC39A10, SLC6A9, SLC9A1, SLC9A9, SLC9C2, SLK, SMAD7, SNAI2, SNW1, SNX5, SP100, SPDL1, SREBF1, SRSF9, ST3GAL3, STAT1, SUDS3, SUFU, SYT7, TACR3, TBC1D22A, TBXA2R, TEAD3, TFAP2B, TGFB2, TGFBR1, TGFBR3, TIE1, TIMELESS, TMBIM6, TNNT1, TONSL, TRIM37, TWIST1, UBE2M, UBR5, UFD1, UPP2, USH1C, USP2, USP28, VAMP8, VCL, WNT1, WWC1, YIPF1, YWHAH, YWHAQ, ZCCHC8, ZDHHC5, ZNF207, ZPR1

Column: NIHMS1554664-supplement-Sup_DataSet_4.xlsx-GO_ADHD_AB-Unnamed_15
Genes (244): ABL1, ACER3, ACHE, ACTN1, ACTN2, ACVR2A, ACVRL1, ADGRA2, ADNP, AGAP3, AGR2, ALDH1L1, ANAPC7, ANK3, APBB1IP, APLNR, APOC1, AREG, ARHGEF7, ASS1, ATF4, ATP1B1, ATP5F1B, ATXN1, ATXN3, AURKA, AVP, BARX2, BMP4, BMP7, BMPR2, CACNA2D2, CACNG4, CADPS2, CALCOCO1, CAPN3, CASQ1, CCL20, CD36, CDC25B, CDC42, CDK6, CDON, CENPS, CHAC1, CHRD, CHRNA5, CHST4, CLYBL, CNTN1, COL11A1, COL17A1, CPEB3, CPNE3, CPS1, CREB1, CRY2, CRYBA1, CTNNB1, CUL3, DBH, DDX5, DGUOK, DMRTA2, DPEP1, DTNBP1, DUSP6, E2F2, ECT2, EFTUD2, EHD3, ENG, ENO2, ENY2, EPHA3, EPHB2, EYA1, FBXO7, FGF10, FGFR2, FUT6, FUZ, FYN, GABRR2, GALNT6, GATA2, GCLM, GHR, GNA11, GNA13, GNAI3, GNB1, GRIK5, GSK3B, GSPT1, GTF2IRD1, HDAC1, HDAC4, HELLS, HGF, HMGA2, HOXA9, HOXB1, HSP90AB1, HSPA5, HTR4, HYAL1, IDI1, IFT38, IGFBP2, IL10, IL2, JAK3, KCNA1, KCNA2, KCNH3, KCNT1, KIF14, KIF1B, LAMC3, LAPTM4A, LMCD1, LRP6, MACROD1, MAN1A1, MAN1C1, MAP2K1, MAPK3, MAPK8IP2, MAPKAPK5, MC3R, MCRS1, MED1, MEGF8, MEN1, METTL13, MGLL, MTA3, MTHFD1L, MTREX, MYBPC3, MYLK, NBN, NEFH, NLE1, NOP2, NOS2, NR1H3, NSMCE2, NUFIP1, NUMA1, PAX7, PDE1A, PDE4D, PDGFB, PEX3, PHF21A, PICK1, PIH1D1, PIK3CB, PIK3R3, PINK1, PLOD3, POFUT3, POLI, PPP1R12A, PRDM1, PRKAA1, PROM1, PSEN2, PTCD2, PTPA, PTPN3, RAB20, RAB34, RAB5A, RAC2, RAD51C, RALA, RARG, RASA1, RASGRF1, RBM24, RHEB, RHOA, ROPN1B, RPS6KA5, RPS6KB1, RSF1, RUNX3, SALL1, SCNN1A, SFRP1, SH3YL1, SIRT1, SIRT2, SIX6, SLC24A2, SLC25A17, SLC26A7, SLC28A3, SLC38A6, SLC46A2, SLC8A1, SLC9A1, SLC9B1, SLC9C2, SNAI1, SNCA, SNW1, SPAST, SREBF1, SRPK2, SSH1, STAT1, STXBP2, SUFU, SUPT16H, SYT7, TAF4, TBC1D20, TBC1D22A, TBC1D23, TBX20, TBXA2R, TEAD3, TFAP4, TG, THOC3, THSD4, TIMP2, TPX2, TSLIG1, TUBA3D, TULP2, TUT7, TYRO3, USP28, VIM, WDPCP, WNT11, WNT5A, XRCC1, XRCC5

Column: NIHMS1554664-supplement-Sup_DataSet_4.xlsx-GO_ADHD_AB-Unnamed_16
Genes (240): AASS, ABCF2, ABL1, ACACB, ACTL6B, ADAM17, ALDH16A1, AMH, AMIGO1, APP, APPBP2, ARFGEF1, ASNS, ATF4, ATG5, ATP6V0D2, BMP2, BMP5, BMPR1A, BMPR2, BRCA1, C3, CALM2, CAPN1, CASR, CD4, CD44, CD46, CDH3, CDK5, CDON, CENPL, CENPS, CHIC2, CHRAC1, CHRNB1, CHRNB4, CISH, CLEC16A, CNTN6, COL4A2, COL5A3, COMT, CRYGD, CTNNB1, CUL3, CUX2, CYBA, DAB2, DAB2IP, DDX1, DDX59, DLG1, DLX5, DNAI4, DNAJC10, DNM2, DRD2, DTNBP1, EDEM1, EDN1, EEF1E1, EFNB3, EGLN3, EGR2, EIF3J, EPB41L5, ERLIN1, FASLG, FBXO7, FGFR2, FGFR3, FLT3LG, FSTL3, FUT1, FUT3, FUZ, FYN, GALNT1, GALNT13, GAPDH, GAR1, GAS6, GDNF, GEN1, GLI3, GNAI1, GPAM, GPC1, GSK3A, GTF2H1, HACD3, HAX1, HDAC9, HEXB, HIPK2, HMGA2, HOXC4, HRG, HTR1B, HTR3A, HYAL1, IFT20, IFT56, IGFBP5, IL10, IL4R, INHBA, ITGAV, JARID2, KCNE2, KCNJ13, KCNMB1, KCNN3, KCNQ1, KNDC1, LAMTOR5, LTBP1, MAP2K3, MAP2K4, MAP2K5, MAP4, MAPK1, MAPK3, MBD3, MKKS, MKS1, MMACHC, MRGBP, MYH13, MYH3, NAA80, NCAPD2, NCK2, NDRG4, NEUROD6, NFE2L2, NID2, NLK, NLN, NOTCH1, NPC1L1, NPR3, NR1H2, NR1H3, NRIP1, NSMAF, NT5C3A, OAS1, OLFM4, OPN4, OXT, P2RX5, PAICS, PAX4, PAX6, PDE10A, PDE1A, PDE1B, PDE6B, PDE6C, PDGFB, PHF21A, PHLPP2, PI4K2B, PIAS4, PICK1, PIK3CA, PKD1, PLA2G10, PLEKHA8, POLG2, POU2F1, PPARGC1A, PPM1A, PPP1R12A, PPP2CB, PRKAA1, PRKAR2A, PRKCZ, PTN, RAB11FIP3, RAB27A, RAB5A, RABGAP1, RAP1GDS1, RASGRP2, RBBP4, RFX4, RNF14, RPF1, RPS6KB1, SACK1D, SCRG1, SEC61B, SERPINB1, SFRP1, SKIL, SLC17A7, SLC27A5, SLC34A2, SLC39A10, SLC40A1, SLC9B1, SLC9B2, SMARCB1, SMYD2, SNRNP40, SNX1, SOX9, SPAST, SREBF1, ST18, STAT1, SUPT16H, TAF12, TAF4, TARDBP, TBC1D22B, TFAP2B, TFRC, TGFBR1, TIGAR, TIMP3, TNIP3, TONSL, TP53BP1, TRPM2, TRPM7, UBR1, UIMC1, UNC13D, USH1C, USP19, USP2, VAMP3, WDR59, WNT1, WNT2, XBP1

Column: NIHMS1554664-supplement-Sup_DataSet_4.xlsx-GO_ADHD_AB-Unnamed_17
Genes (243): ABCG5, ABL1, ACACB, ADCYAP1R1, AGR2, AKAP6, AKAP8, ALDH7A1, APBB1IP, APOB, ARID5A, ATP2B4, ATP6V0D2, ATP9A, BECN1, BFSP1, BHLHE40, BIRC3, BMP5, C12orf57, CABIN1, CAMK2D, CAMKMT, CASR, CBLIF, CCDC47, CCDC63, CCR2, CD34, CD40, CD84, CDC6, CDH1, CDK5, CDK6, CENPK, CENPS-CORT, CEP68, CHRNA7, CHRNA9, CHTF18, CLASP1, CNOT2, COL4A4, CRY1, CSPG5, CTDP1, CTNNB1, DDX1, DDX54, DERA, DKK3, DRD2, DRD3, DTX1, DVL1, ECPAS, EGLN1, EGR2, EHD1, EIF2AK2, EIF3E, EIF3L, EML1, EOMES, EPB41L2, EPHA8, ERBB3, EXOC2, EXOC4, FCGR1A, FEZF1, FGFR1, FGFR2, FKBP6, FLT4, FN1, FOXC2, FOXH1, FRG1, FUT2, FUT8, FUT9, GAD1, GALNT2, GATAD2A, GEN1, GIPR, GLI1, GNAI2, GNAZ, GP6, GPC1, GRB14, GSK3B, GUCA1A, HDAC3, HEYL, HNRNPA1, HSP90AA1, HSPA5, HTR1E, HTR2B, ID2, IFT20, IGF1R, IL10, IL2, IL4R, ITCH, JMJD6, KALRN, KCNA6, KCNAB1, KCNB2, KCNE2, KDR, KIF1B, L2HGDH, LAT2, LGALS1, LHPP, LHX3, MAN2C1, MAPK1, MAPK3, MDK, MDM2, MEF2C, MOCS1, MST1, MYL7, MYO9A, MYOM3, NBN, NCKAP1L, NCSTN, NEDD4, NEFH, NEK1, NGEF, NKX2-2, NNAT, NPRL3, NR1H4, NRP2, NRXN3, NTN1, OAT, OGDH, OPRD1, PAF1, PAK4, PAPOLA, PCDH12, PDE11A, PDE1B, PDE9A, PDGFRL, PDXK, PGR, PHF23, PI4K2B, PIH1D1, PINK1, PITPNM2, PKD1, PKHD1, POLD2, PPARGC1A, PPAT, PPM1A, PPP2CB, PPP5C, PRKAA1, PRKCQ, PRKCZ, PRSS8, PTCD2, PTK2B, PTN, PTPN11, RAB39A, RBBP4, RHEB, RIF1, RIOK2, ROCK1, RP1, RPL3, RPL35, RPS6KB1, RSF1, SCMH1, SCN3A, SCN4A, SEC61A1, SEMA3A, SH3D19, SIX1, SIX3, SLC30A9, SLC34A1, SLC3A2, SLC7A9, SLC9C2, SLIRP, SMAD7, SMARCE1, SMO, SNF8, SNPH, SNW1, SOD1, ST8SIA6, STING1, SUMO1, TAF5L, TBC1D1, TESC, TFAP2B, TGFBR3, TLR4, TMEM97, TMOD2, TNFSF10, TNFSF9, TNN, TP63, TPR, TRIM16, TSG101, TTC19, TUBG2, U2AF2, UPK3A, USP13, VDR, VIM, WNT1, WNT5A, YWHAB, ZNF639

Column: NIHMS1554664-supplement-Sup_DataSet_4.xlsx-GO_ADHD_AB-Unnamed_18
Genes (241): ABLIM1, ABLIM3, ADAMTS8, ADAMTS9, ADGRG6, AKTIP, ALAD, ALDH1A1, ANK2, ANLN, AP2S1, APBB1IP, APLP1, ARHGAP31, ARID1B, ARIH2, ARRB1, ASIC2, ATG14, ATG5, ATP6V1H, ATXN3, AVP, B2M, B4GALT2, BAZ2A, BCL6, BHLHE41, BMERB1, BMP2, BMP4, BMP5, BRCA1, C1QTNF3, CALM3, CAPN3, CASP2, CASP8, CCL7, CCN3, CD34, CD4, CD44, CDC20, CDC42, CDK5, CEND1, CENPS-CORT, CHD3, CHERP, CHRM4, CHRNA1, CHRNA7, CLASP1, CLDN18, CNOT2, CNTNAP4, COL4A1, CORO1A, CPEB3, CPNE5, CTNNB1, CUL7, DCN, DDHD2, DDX20, DDX39A, DLX2, DNAH5, DNTT, DUSP3, EIF2AK2, EIF3D, ELL, EPHB2, EPM2A, EPO, EVI5, FAF1, FBH1, FDFT1, FGFR1, FOXP1, FUCA1, GALNT13, GALNT16, GMPR, GNAT2, GNB1, GOLPH3, GRIK5, HCN4, HDAC9, HEY1, HIPK2, HIRA, HMGA2, ID3, IFT57, IFT80, ITGAV, JARID2, KALRN, KANSL1L, KCND2, KCNK13, KCNK17, KCNQ1, KCNV1, KDM6B, KEAP1, KIF26A, KLK14, KSR1, LAMTOR1, LETM1, LHX6, MACROD1, MANEA, MAP2, MAP2K4, MAP3K11, MAPK14, MAPK3, MAPK8, MCOLN3, MEAK7, MED24, MEF2C, METTL21A, MIP, MIS18BP1, MKS1, MUC13, MUSK, MYO9A, NANS, NCKAP1, NCOA3, NCOA6, NDC80, NDST1, NGEF, NR1H3, NR2E1, NR4A3, NRGN, NRP1, NRXN2, NTRK3, NUFIP1, NUP37, OAS1, OR10H3, PAM, PAX6, PDE11A, PDE2A, PDE7B, PDGFB, PER3, PIAS4, PITPNM3, PLAT, PLD1, PLOD3, PMAIP1, POFUT3, PPARGC1A, PPIE, PPM1A, PRDM11, PRKAG1, PRKAG2, PRKCZ, PSMC6, PTEN, PTH1R, PUM2, RAB7A, RAC2, RB1CC1, RGCC, RHOA, RILP, RIPK3, RPL18A, RTEL1, RTN4, SCN9A, SDCBP, SERPINE2, SH3GLB1, SIK1, SIRT2, SLC29A1, SLC38A10, SLC8B1, SLC9A1, SLC9A9, SLC9B1, SMAD7, SMARCA4, SMARCD3, SMARCE1, SMO, SNAP23, SNCAIP, SOCS2, SUFU, SYNE2, SZT2, TACR1, TARBP2, TCN1, TFAP2A, THRAP3, TLR4, TM7SF3, TMEM33, TNC, TNFSF9, TNNC1, TRAF4, TRAF6, TRPM2, TSKS, TTN, TULP1, TYMP, UIMC1, VAMP3, WDR12, WNT11, WNT2B, WNT5A, YAF2, YBX1, YTHDC1, ZBTB16, ZPR1

Column: NIHMS1554664-supplement-Sup_DataSet_4.xlsx-GO_ADHD_AB-Unnamed_19
Genes (228): ABL1, ACTR6, ADH5, ADORA2A, AGO1, ALG2, ANGPT2, AOX1, ARL6, ARRB2, ATG13, ATG16L1, ATP11B, ATP2C2, ATP9A, AURKA, AXIN1, BCAR1, BCL2L2, BRCA1, CACNA1A, CAPS2, CASP7, CASR, CC2D2A, CCDC88C, CCNT1, CD300A, CD44, CD70, CDC25B, CDH1, CELF1, CETP, CHADL, CHRM2, CHRNA3, CHRNB2, CNGB1, COL19A1, CRYAA, CTDP1, CUZD1, CYLD, DAP, DAPK3, DCLK2, DDX27, DHX8, DLL4, DOCK10, DRD4, DSCC1, DTNBP1, EGF, EIF3A, EIF3B, EMX1, EPB41L3, EPHA2, EPHA4, EPHA6, EVI5, EXOSC9, EYA1, FBXO4, FGF10, FGF23, FGF8, FGFR2, FUT1, FUZ, FYN, FZD9, GALNT14, GLRA3, GNAL, GNAQ, GNB5, GOT2, GSK3B, GSTO1, HCN3, HDAC1, HDAC4, HES1, HEY1, HMGCS1, HOXC11, HSP90AA1, IGFBP5, IL2RA, ISL1, ITGA1, ITGA2, ITGA4, ITGAV, JAK3, JKAMP, KCNH3, KCNJ2, KCNK16, KCNMB3, KIF17, KIF2A, KNL1, LDB1, LOXL3, LRRK2, MACROD2, MAGI1, MAN1B1, MAP2K7, MAS1, MBIP, MEGF10, MMAB, MORF4L1, MPL, MRAP2, MUL1, MYH3, MYO3B, NCOA5, NECTIN1, NHP2, NKAIN1, NKX2-2, NME7, NPR1, NPTN, NSD2, NSD3, NTSR1, OR10H2, OXSR1, OXT, PALM, PALS1, PDE2A, PDE3B, PDE4A, PDIA3, PHF14, PHOX2A, PIK3C2A, PIK3C2B, PIK3R2, PINK1, PLEKHA1, PLOD2, POFUT2, POLE4, POLR2B, POU1F1, PPARD, PPARGC1A, PRPF3, PSENEN, PUM2, PXDN, RAB43, RAB7A, RAC1, RAD51, RCVRN, RDH10, REST, RFC2, RHOA, RILP, RPL27, RPL6, RUNX1T1, SCN3A, SDK2, SEMA3C, SETD2, SGK1, SHOX2, SIK1, SIRT2, SLC24A3, SLC25A24, SLC35D1, SLC37A2, SLC4A2, SLC8A1, SLC9A1, SLC9C2, SMAD3, SMYD2, SNW1, SPA17, SPAG5, SPINK2, SPTBN1, SREBF1, SRF, STAG1, STAU2, STRN, STUB1, SUMO1, SUPT6H, SYT1, TAB2, TACC3, TBX3, TFB1M, TGFB2, TLR2, TRAM2, TRIOBP, TRPM2, TTK, UNC13D, USP10, VAMP3, VCL, VIM, VRK1, VRK2, WFS1, WNT5A, WWTR1, XXYLT1, ZNF423

Column: NIHMS1554664-supplement-Sup_DataSet_4.xlsx-GO_ADHD_AB-Unnamed_20
Genes (218): ABCA7, ABL1, ACTB, AK3, AKAP12, AKAP6, AKT1, AMIGO1, AP3D1, APOB, ARFGEF1, ARHGEF7, ARID4A, ARIH2, ATM, ATP1A3, AUNIP, B3GLCT, B3GNT4, BLNK, BLZF1, BMP4, CACNA1C, CALCRL, CALR, CDC25A, CDC45, CDH19, CDH9, CENPO, CHRNB2, CHST8, CNGA3, CNR1, COCH, COL16A1, CPNE3, CRYGC, CTNNA1, DBH, DERL1, DHX30, DLG1, DLX2, DNMT3A, DNTTIP1, DUSP26, EEF1D, EHD3, EIF4H, ELP4, EPB41L1, FBXW7, FGF10, FGF14, FHL2, FLOT2, FOXN4, FUT2, FUT8, GALNT10, GALR2, GART, GATA3, GLI2, GLRA1, GPC1, GRID2, GTF2H2, HACD3, HDAC7, HES1, HMGA2, HOXC8, HOXD9, HSP90AB1, HYAL2, IFT46, IL1B, INPP5K, INTS13, IRAK3, ITPKA, KALRN, KCNA10, KCNE3, KCNF1, KCNJ11, KCNK2, KIF22, KIF3B, KMT2D, KMT5B, LAMB3, LMF1, LRP2, LRP5, LTF, MAGI2, MAN2A2, MAP2K1, MAP2K3, MAP2K6, MAP3K4, MAP4, MAPKAPK3, MAVS, MCL1, MDM2, MESD, MKS1, MMUT, MON1B, MTA3, MYLK2, MYO3B, MYOM2, NAA11, NAV2, NBN, NDE1, NDST1, NFATC4, NKX2-1, NOD2, NOTCH1, NPRL2, NPRL3, NR1H4, NR2E1, NRP1, NTN1, OPRD1, OR5T3, P2RX6, P4HTM, PABPC1, PCSK2, PDE4D, PDE6H, PDE7A, PDE7B, PFN2, PIAS4, PIK3C2G, PIK3R5, PLA2G3, POLE2, POU3F2, PPARGC1A, PPM1H, PRDX3, PRKAA1, PRKACA, PRKAG3, PRKCE, RAB27B, RAB39A, RAB7A, RAD51, RAPGEF1, RAPGEF2, RARB, RASGRP2, RASSF1, RBPJ, RC3H1, RCOR1, RFX3, RHOA, RNF13, RNF6, RNF8, ROPN1B, RPL7L1, RPS3, SEC61A1, SEC63, SFRP1, SHANK1, SLC35A3, SLC9A9, SLC9B1, SLIT2, SMARCAL1, SMNDC1, SMO, SNX10, SOX14, SRP19, SSH2, STMN4, STUB1, TCAP, TCF21, TENT4B, THOC1, TNC, TNFRSF1B, TNFSF4, TNN, TNNI3, TNNI3K, TRAM1, TRAP1, UBN1, UFD1, UNC119, USP13, USP19, USP36, WASL, WDR1, WNT7A, WNT8A, WWTR1, XPR1, YBX3

Column: NIHMS1554664-supplement-Sup_DataSet_4.xlsx-GO_ADHD_AB-Unnamed_21
Genes (210): ABCG8, ACTN2, ACTR2, ADAM17, ADD1, AKAP6, ANGPT4, ANXA1, ARG1, ARHGEF10L, ARPC3, ATP11A, ATP2B4, ATR, ATXN1, B3GNT3, BABAM1, BAZ2A, BHLHE40, CALM3, CAMK2B, CASP8, CAV3, CCDC88A, CCP110, CDC6, CDHR2, CDK6, CDON, CDS2, CEACAM6, CELSR1, CENPE, CHMP2B, CHORDC1, CHRNA7, CHUK, CLTCL1, CNBD2, COIL, COL3A1, CRY2, CRYGA, CUL3, CYP46A1, DICER1, DLX5, DNAH5, DNM2, DRD2, EIF2B3, EIF3A, EIF3B, EIF3L, EIF4B, EPHA2, EPS15, ESR1, EVC, FBH1, FCN1, FGF21, FGFR2, FKBP8, FLT1, FRS2, FUT4, GABARAPL2, GABRR1, GALNTL6, GDNF, GMPS, GNA12, HMOX1, HNRNPU, HOXD10, HPCAL4, HSF2, HSPA5, HTR2B, IGF1, IGSF21, IGSF22, IL10, IL23R, INHBA, ITGB1, ITGB1BP1, KAT2B, KCNC2, KCNIP1, KCNN3, KIF1B, KIF26A, KIFAP3, KPTN, KRT31, LDLRAP1, LRP4, LRRK2, LYPLA1, MAN1A2, MAPT, MAX, MBIP, MMAA, MMP9, MSL2, MUL1, MYLK, MYOC, NEDD4, NFATC2, NFKB1, NKX6-2, NR4A3, NSUN2, NUAK1, OAS1, OGFOD3, OGG1, OLFM1, OLFM4, ONECUT2, OPRM1, OR10H5, OVOL2, OXCT1, PARP1, PDE2A, PI4KB, PICALM, PIF1, PIK3R5, PITPNM1, PLA2R1, PLXNB1, PMAIP1, POFUT2, POLB, POLK, POLQ, POU2F3, PPIL1, PRKCZ, PRRX1, PSMC4, PTPRE, RARA, RARB, RASGRP2, RBM4B, RGS2, RGS9, RNGTT, RPL7, RPS6KA1, SCAP, SCD, SCNN1A, SETD2, SGO1, SHANK2, SIRT1, SIX3, SKIL, SLC20A1, SLC24A1, SLC30A9, SLC39A10, SLC44A1, SLC8A1, SLC9A9, SLC9B1, SLC9B2, SMAD7, SOS1, SP100, SPAG4, SPAST, SPI1, SPX, ST3GAL3, STX7, TBX1, TFAP4, TGFBR1, TNC, TNN, TNNT3, TNPO1, TOMM22, TP73, TRAF2, TRAF5, TRIM37, TSPAN32, TTBK2, TTF2, TWIST1, USH2A, VAMP8, VEGFC, WDR35, WDR62, WNT5A, WNT7A, XPO1, ZFAND5, ZNHIT1

Column: NIHMS1554664-supplement-Sup_DataSet_4.xlsx-GO_ADHD_AB-Unnamed_22
Genes (208): ABCA7, ABL1, AGT, ALDH1A2, ANKH, APPBP2, ARPC3, ASS1, ATP2A2, ATP2C1, ATP8A2, ATP9A, ATXN1, AXIN1, B3GLCT, BECN1, BFSP2, BMAL1, C7, CALM1, CALM3, CAPZB, CASR, CAV3, CC2D2A, CCNK, CDC20, CDIP1, CELF3, CEP85, CETN3, CHAT, CHGA, CHMP2B, CHRAC1, CHRNB3, CNGB1, CNOT1, CNR1, COL9A3, CPEB3, CRY2, CTHRC1, CTRC, CUL3, CYBA, DAGLA, DDX5, DLC1, DLG4, DLG5, DMRTA2, DRD3, DRD4, DYNC1I2, DYRK1A, ECT2, EDEM1, EGLN2, EIF3D, EIF4H, ELL2, EN1, EPB41L3, EPB41L4B, EPHB2, EXT2, FBXW7, FGF14, FOXO3, FPGT, FZD1, G3BP1, GABARAPL2, GALNT11, GCG, GLI2, GOLGA1, GPATCH1, GPD1L, GPR37L1, GRIN2A, HACD3, HCN1, HES1, HES3, HEXB, HIF1AN, HMOX1, HOXD13, HSP90AA1, HTR3C, HYAL2, HYAL3, ID1, IFT122, IFT43, IGF2, INPP5K, ITGB5, ITPR2, KANK1, KAT2B, KCNA1, KCNMB1, LEF1, LRP2, LRP4, MAP2K4, MAP3K20, MARCHF5, MEOX2, METAP2, METTL1, MKNK1, MORF4L1, MYBPC1, MYO9A, NCK1, NEUROG3, NFAT5, NFE2L2, NGFR, NPC2, NR1H3, NSMCE4A, NUFIP1, NUMA1, OPTN, P2RX7, PDE7A, PDGFRL, PDS5B, PIF1, PIK3R1, PIK3R2, PLA2R1, PLEKHA1, POFUT2, POLM, PPP6C, PRKCE, PTGDR, PTPN23, RAB11A, RAB29, RAB3B, RAP1GAP, RB1, RBM4, RC3H1, REST, RGS4, RHOA, RNF6, ROCK1, RPL7A, RRM2B, SATB2, SCD, SEC14L2, SETD3, SEZ6, SFRP4, SGK1, SHMT1, SIRT2, SLC24A3, SLC30A9, SLC39A3, SLC9A1, SLC9B2, SLIT2, SMAD3, SMAD7, SMARCA2, SMARCD2, SNU13, SNX5, SOD1, SORCS3, SRP9, STK39, STRADB, SUMO1, SUN2, TBX1, TBX15, TBX3, TEK, TFRC, TIMP2, TLR9, TRAF3, TRAF4, TRIM14, TRIM22, TUBA1B, TYR, UBE2D1, VAMP3, VIM, VMP1, VPS35, WDR1, WIPF1, WIPI1, YBX3

Column: NIHMS1554664-supplement-Sup_DataSet_4.xlsx-GO_ADHD_AB-Unnamed_23
Genes (200): ABHD17C, ABL1, ACSL3, ACTB, ADRB2, AGTR1, AHCYL1, AKT1, ALX4, AMN, AP1M1, AP3D1, APP, ARHGEF10L, ASAP1, ASPM, ATF4, ATOH7, ATP11B, ATP2B1, ATP2B4, ATRN, AURKA, BIN3, CAD, CAMK2A, CBX5, CCR5, CD209, CDC7, CDH7, CDK4, CDK5, CEMIP, CHSY1, CLEC16A, CLOCK, CNGB3, CNMD, CNTLN, COL20A1, COMP, CORO1C, CPNE3, CPT1A, CRYGB, CSF2RB, CSPP1, CTNNA2, CYBA, DDX5, DDX54, DENND1A, DHX38, DLX2, DRD1, DSP, DYRK2, EIF3A, ELAVL1, ELL3, ENG, EOMES, FGD4, FGFR1, FGFR3, FNTB, FOXF1, FOXH1, FUS, FUT4, GALNT9, GLI3, GNAI2, GNAQ, GNG8, GUCA1B, HCN1, HLX, HOMER2, HOXB2, HSP90AB1, HTR1F, HTR3B, HYAL2, IFT81, INSIG2, INTU, ITGA2, ITGB3BP, KALRN, KCNA6, KCNMB2, KIF16B, KLF2, KNL1, LATS1, LRP4, LRP6, LZTS1, MAP2, MCOLN1, MCRS1, MED1, MET, METTL24, MSTN, MTOR, MYBPHL, MYH8, NEBL, NELL1, NFKBIA, NOL9, NR4A3, NRBF2, NTRK3, NTSR1, NUCKS1, NUP153, OPRD1, PALS1, PDGFD, PDGFRB, PIAS1, PICALM, PINK1, PLA2G10, POLM, POLN, POLR2I, PPP1R12A, PRKAR2A, PRKCA, PRKCZ, PTCD2, PTK2B, RAB10, RAP1A, RB1, RCN1, RECQL4, RGS8, RIGI, RIMS1, RPH3A, RPL19, SAMD15, SEC14L2, SHANK1, SHH, SHISA7, SLC11A1, SLC17A5, SLC17A7, SLC22A4, SLC34A2, SLC8A1, SLC8B1, SMARCA4, SMARCD3, SMURF2, SMYD3, SNCAIP, SNTA1, SOX4, SPDL1, SRPRB, STYXL1, SUMO1, SUPT6H, TBPL1, TCIM, TET3, TF, TGFB3, THAP1, TMIGD2, TNFRSF1B, TNFSF13, TPR, TRPM2, TULP3, TWSG1, U2AF1, ULK4, URAD, USPL1, VASH1, WDR24, WDR35, WLS, WNT1, WNT11, WNT2B, XAB2, YBX1, YTHDC1, ZEB2, ZNF385A

Column: NIHMS1554664-supplement-Sup_DataSet_4.xlsx-GO_ADHD_AB-Unnamed_24
Genes (199): ABCC2, ABL1, ACVR1, ADORA1, AHSG, AKAP6, APOA5, APP, ARFGEF2, ARID4B, ATF4, ATP1B3, ATP2C2, ATXN1, AURKC, BCAT1, BECN1, BIRC7, BMAL1, BMP4, BMP7, C21orf91, CAPN3, CD320, CELF5, CHD4, CHRNA1, CHRNB2, CHRND, CLTC, CNTN4, COL11A1, COL1A1, COL2A1, CORIN, CRNKL1, CRYBA4, CSF2RB, CUL7, CYBRD1, DEK, DHX58, DPEP3, DPH1, DPYD, DSTYK, DUSP6, DYNLL1, EDN1, EEF2KMT, EGR1, EML1, EPHA8, EPHB6, ERBB3, ESR1, F3, FADD, FBXL15, FER, FGF10, G3BP1, GABRA2, GALNT11, GALNT17, GMCL1, GNAI1, GNB1, GNRH1, GPER1, GPHRA, GREM1, GRK2, GRK7, GSK3A, HAUS8, HDAC4, HDAC9, HERPUD1, HIPK2, HMGA2, HTR1D, ICE2, IFT25, IKZF3, IQCE, ITGA1, ITGB7, KIF22, KIF2A, KLHL20, KMT2B, LAMC3, LEF1, LRFN3, LRP4, MAF, MAP2K1, MAP2K3, MAP4, MAPDA, MAPT, MAST2, MAVS, NCKAP1, NCOR1, NDRG1, NEFH, NGEF, NHERF2, NPAS4, NPRL2, NRP1, NSA2, NSF, OAZ1, OVOL2, OXR1, PCDHA6, PCOLCE, PDPK1, PFN1, PIAS1, PIH1D1, PIK3CA, PIK3CD, PINK1, PKD2, PLA2G6, PLN, POFUT4, POGZ, POLG, POLR1F, POPDC1, PPP1CC, PPP3CB, PRKCE, PROX1, PRPF4, PTPN11, RAB3A, RANBP1, RB1, RBBP4, RELN, RNF19A, RNF6, ROBO1, RPL26, RPL6, RUNX1, SART3, SCARB1, SEC61A1, SEMA5B, SHANK2, SHH, SIRT1, SIRT4, SLC22A5, SLC33A1, SLC35B1, SLC37A1, SLC8A1, SLF1, SMAP2, SNAP23, SNRPA, SOX10, SQLE, SRPK1, STING1, SULF1, TACR1, TACR2, TBC1D2, TBX1, TCF3, TGFB2, TGFBR1, TGFBR3, TIMELESS, TNFRSF1A, TP73, TRAF6, TRAM2, TRPM4, TSPAN15, TSPO, TTC21B, TTLL7, TULP3, UFD1, WDPCP, WLS, WNT8A, ZC3H8, ZPR1

Column: NIHMS1554664-supplement-Sup_DataSet_4.xlsx-GO_ADHD_AB-Unnamed_25
Genes (195): ADA, ADARB1, ADGRG1, AKAP9, AKT1, APOA4, ASPN, AUNIP, BBC3, BBS2, BIRC5, CACNA1A, CACNB1, CAMK2A, CBL, CCNT1, CDON, CELF4, CEP131, CHD1, CHD3, CHRD, CHRNA1, CIC, CKAP2, CLOCK, COL12A1, CRYBB2, CRYGB, CYP4F2, DDX20, DEPDC5, DHRS7C, DHX15, DHX29, DKK1, DLL4, DMRT3, DOCK3, DRD2, EDEM1, EDN1, EFNB3, EIF2AK4, EIF2S1, EOMES, ERBB3, ERLIN1, FERMT1, FERMT2, FGF21, FGF22, FGFR1, FGFR2, FHL2, FLT1, FMNL1, FSCN1, FSD1, GALNT4, GDF7, GLI2, GNAT1, GNAT3, GOLGA5, GRID2, GRIK1, GSX2, HDAC1, HDAC9, HIP1, HNRNPC, HSP90AB1, IFT22, IFT80, INHBA, ITCH, ITGA4, ITIH4, JAG2, KANSL1, KCNK13, KCNQ1, KCNT1, KDM4A, KIF1B, KIF26A, KIF3C, KMT2C, KNDC1, LFNG, LMBRD1, LRP8, MACROD2, MACROH2A1, MAN2C1, MAP4, MAPK1, MBD3, MC3R, MED17, MEF2C, MEN1, MICALL1, MRPL1, MSX1, MYOC, NAALAD2, NCAM2, NCK1, NKX2-2, NLK, NR4A3, NRP2, OR5T2, PCDHGA2, PCSK5, PDE4DIP, PDE6G, PDGFB, PFKP, PHACTR3, PHB1, PHGDH, PIK3CG, PIK3R4, PIN1, PKLR, PKP4, PLEKHA1, PLOD2, PMEPA1, PML, POLD2, POLE3, POU4F3, PPIE, PRDX3, PRKAA1, PRKAG2, PTPRF, RAC2, RAG1, RANBP1, RASA1, RASSF2, RBBP4, RBBP8, RBFOX1, RECQL4, RNF8, RPLP0, RWDD1, RYR2, SEC22C, SHANK1, SHANK3, SIDT2, SIX3, SLC20A2, SLC35B3, SLC4A7, SLC8A3, SLC9A9, SMAD3, SMAD7, SMARCB1, SMO, SNX13, SOX1, SOX9, SQLE, STAT5B, SZT2, TBX1, TBX6, TENM2, TGS1, TLE2, TNFSF15, TNIP3, TP53, TRPM2, TSC1, TSG101, TUBB1, U2AF1L4, UNC5CL, WASF2, WDR1, WIPF3, WNT11, YBX1, YWHAH, ZBTB7B

Column: NIHMS1554664-supplement-Sup_DataSet_4.xlsx-GO_ADHD_AB-Unnamed_26
Genes (181): ABCC6, ABL1, ACOD1, ACP1, ADORA2A, ANKRD54, AP3M2, APOA1, APOBEC3H, APRT, ARFGEF1, ARID1B, ATXN1L, AURKA, AUTS2, AXIN1, AZIN2, BCAR1, BCL2, BMP2, BMP6, BMPR1A, C7, CACNA1A, CACNA1D, CALM1, CALM2, CASR, CAV3, CBL, CBX5, CCDC93, CDON, CEBPB, CECR2, CENPA, CENPS, CHRNB2, CLIP1, CNOT9, COL9A1, CTNNB1, DAB1, DHX57, DICER1, DKKL1, DLG1, DLG2, DNER, DNM1L, DNM2, DNTT, DYRK1A, ECM2, EDN1, EGFR, EIF2S1, EIF3E, ELAVL1, ELOF1, EPB41, EYA2, EYA4, F2, FAP, FAT1, FKTN, FLRT1, FOXA2, GIT1, GLRA3, GNB3, HACD3, HCN3, HIP1, HMGB1, HYAL2, IFT172, IFT25, IFT27, IHH, IMPDH2, ITCH, ITGA2, ITGA8, ITIH1, JAG1, KALRN, KCNC1, KCNC2, KCNIP1, KEAP1, KPNB1, LATS1, LGMN, LMO1, LZTS1, MAEA, MAPKAPK5, MBTPS1, MCOLN3, MICALL1, MLIP, MMADHC, MMP19, MYBPC2, NAV3, NCKAP1L, NDST1, NEFM, NEUROD1, NF2, NME8, NOTCH1, NRP1, NUMA1, OAS3, OLFM2, OR10J5, OSR1, PDC, PDGFRB, PITPNM1, PKM, PMS1, POLH, PRDM1, PRKAA1, PRKCD, PRKG1, PTPRO, RAB3A, RAPGEF4, RARB, RBCK1, RBM24, RCAN3, RHOA, RNF138, ROBO1, RPS2, RRP1B, RSL1D1, RUVBL1, RYR1, SALL1, SATB2, SBF1, SHANK2, SHTN1, SIX1, SLBP, SLC25A19, SLC9A3, SMAD6, SMURF2, SPRED1, SREBF2, ST8SIA6, TACR2, TBC1D2, TEAD2, TFRC, TGFBR1, THRAP3, TRIB2, TRIM62, TRPC3, TSPAN13, TULP4, UBE4B, UBQLN1, UNC13A, VCL, VPS36, VTI1B, WBP11, WNT7B, XRCC1, ZC3H12A, ZNF473

Column: NIHMS1554664-supplement-Sup_DataSet_4.xlsx-GO_ADHD_AB-Unnamed_27
Genes (177): ADAMTS9, AP4E1, APOC2, ARHGAP28, ARL2BP, ASAP1, ASPM, ATP1B2, ATP6V1H, ATR, AURKA, BCL11B, CACNG4, CAPN3, CASQ1, CAV1, CBLB, CDC25B, CDK4, CDKN2A, CELSR1, CENPM, CFAP20, CHD3, CHMP4B, CNGA3, CPEB4, CTDSPL, CTRB1, CYLD, DERL2, DHX8, DLX1, DMTN, DNM2, DRD3, DSCAM, DYNC2LI1, DZIP1, EDN1, EEA1, EIF2A, EML1, EOMES, EPHA4, EREG, ERLIN1, EXOC4, FGF10, FGF4, FGFR3, FOXE3, FZD2, GABRB1, GLI3, GNAT1, GPAT4, GPR37L1, GSTM2, HDAC1, HEY2, HHEX, HIPK2, HMGA2, HPSE, HTR3E, HYAL2, IGSF9, IL4R, INHBA, ITGA8, ITGB8, KALRN, KCNE2, KCNQ1, KDM4A, KIAA0586, KIF14, KIF20A, LAMP3, LATS1, LGALS9, LMO7, LMX1A, LOX, LRRC4B, MAD2L2, MAP2K1, MAPK1, MAPK8, MAPKAPK5, MEN1, MICU1, MLIP, MLLT1, MYO18A, MYOM2, NCOR2, NFE2L3, NFKB1, NKX2-2, NKX2-3, NME9, NOP58, NR6A1, NSMCE2, NTN1, OAS2, OAS3, OPN4, PAK1IP1, PARP9, PDE2A, PGAP1, PGR, PIH1D1, PIK3CB, PLCG1, PLLP, POLD4, POLDIP3, PPP3CC, PRDM1, PRKACA, PRKAG2, PSMC3, PTPN11, PTPN12, PYCARD, RAPGEF4, RASSF1, RBM22, REEP1, ROCK1, RP9, RPF2, RPGRIP1, RPS6KA5, RUVBL1, RYR2, SDK2, SERPINB3, SETD6, SFRP1, SGSM3, SHANK1, SLC1A3, SLC25A10, SLC25A23, SLC8A1, SLU7, SMARCB1, SNCA, SNX4, SPRY2, STX1B, SYT8, TAB1, TARBP1, TBX20, THY1, TINF2, TLR6, TOB1, TOMM22, TP63, TRIM22, TRIM32, TSC1, TUBB4A, TUBGCP4, URB2, VTN, WNT5A, XCL1, ZC3H12A, ZC3H8

Column: NIHMS1554664-supplement-Sup_DataSet_4.xlsx-GO_ADHD_AB-Unnamed_28
Genes (171): ABL1, ACSBG1, ACTN1, ACTN2, ACVR1, ACVR1B, ADCY3, ADGRB2, ADGRG1, ALAD, ANAPC4, ARID1A, ARL6IP1, ATG5, ATG7, BBS4, BCL11B, BCL2, BCL3, BST1, CALM1, CARMIL2, CCDC6, CCZ1B, CD40, CDC42, CDK5, CDK6, CEACAM6, CENPM, CERT1, CLK2, CNR1, CNTN2, CORO2A, CP, CPT1A, CRACR2A, CTDP1, CTRB2, DAB2, DDX5, DLG1, DLL1, DNM2, DOP1A, DRD2, DSG2, EAF1, ECT2, EGLN1, ERLIN2, FAP, FGFR1, FGFR2, FMNL3, FSTL3, GAP43, GJA1, GLRA3, GPAM, GRB14, GRHL2, GSX2, H4C16, HES1, HIC1, HIP1R, HMGA2, HOXD10, HTR2B, HTR3A, IFT52, IMPACT, INPP5A, ITCH, ITGB1BP1, JUN, KIF26A, KIF2A, KIF9, KPNB1, LIMD1, LLGL1, LRRK2, MAK16, MAP1A, MAP3K20, MEF2C, MEN1, MIEF1, MMP9, MYO3A, NDFIP2, NGFR, NKX6-1, NODAL, NOTCH1, NRP2, NUMA1, OPN5, OPRL1, OR10H1, P2RX3, PDGFD, PFN2, PICALM, PITX2, PKP4, POLE, PPIF, PPM1A, PPP1R12A, PPP2R5D, PRDM6, PRKCB, PRKCZ, PSEN1, PTPRG, PYCARD, RAB27A, RDX, REC8, RGCC, RNF111, RNGTT, ROCK1, RPL22, RPN1, RPS6KB1, RTEL1, RTF1, RUVBL1, SC5D, SF1, SF3A2, SF3B2, SHH, SHLD2, SIX4, SLC24A3, SLC34A3, SLC35D2, SLC9C2, SMARCE1, SMO, SNAP25, SNAP29, SORBS1, SORCS3, SOX10, SPX, STAR, STK3, TAF5L, TARDBP, TBC1D2, THRAP3, TRIP11, TSG101, USP40, VAV3, VPS35, VPS54, VWF, WDR19, WFS1, WNT5A, WNT7B, ZFPM2, ZNF346

Column: NIHMS1554664-supplement-Sup_DataSet_4.xlsx-GO_ADHD_AB-Unnamed_29
Genes (169): ABI2, ABLIM1, ACTN2, ACTN4, ACVR2B, ADAMTS13, ADGRG6, AGT, AKT1, APOBEC1, ARF6, ARHGEF7, ARPC2, ATP2B1, ATP2B4, BMP7, BST1, CALM3, CAPZB, CATSPER4, CCAR1, CCL2, CD2, CDC42, CDK14, CEND1, CENPW, CHD8, CHRNA5, CITED2, CNTNAP2, COL7A1, CPT1A, CYTH4, DAB2, DDX51, DHX32, DKK1, DLL4, DPH5, DRC4, DSN1, DYNLL1, EDAR, EED, EEF1E1, EIF3B, EN1, ENKUR, EPB41, EPS15, FAT2, FGF20, FSHB, FXR1, G6PC1, GABPA, GNB1, GOLGA2, GRK4, GSTM2, GSTO1, HDAC4, HDAC7, HIPK2, HMG20A, HMGN3, HMMR, HYAL2, IFNG, ITGB6, ITPR2, JMJD6, KCNF1, KIF13A, KIF14, LARP1, LIMS2, LMBRD1, LRP6, LRRK2, MEF2C, MGRN1, MNX1, MOGAT1, MVK, MYO3B, MYO9A, NCK1, NDRG1, NDST1, NEDD4L, NEIL1, NFATC4, NFKB1, NKX2-1, NODAL, NOTCH1, NPAS4, OVOL1, PABPC1, PAK1, PAM, PAPOLG, PDE6G, PDGFRA, PHF12, PIAS4, PICK1, PKIB, PLXNB1, POLG2, PPARGC1A, PRKCE, PSMC5, PTPRJ, PTTG1IP, PXN, RAB10, RAB11A, RAC1, RACK1, RAE1, RARG, RASSF2, RB1, RBM4, RBP4, RER1, REST, RIMS1, RNF168, RPL10A, SAMM50, SFRP5, SHH, SIRT2, SKI, SLC6A9, SOCS5, SP1, SPI1, SRPK1, SRPRA, STAT5B, STC1, SYDE2, SYT11, TBC1D10A, TCIRG1, TCN2, TEK, TRAF4, TRIM50, TRPM7, TSG101, TTK, TUBD1, TULP3, U2AF1, UBXN10, USP15, UTS2, VAC14, VAMP8, VDR, WNT11, ZACN, ZNF639

Column: NIHMS1554664-supplement-Sup_DataSet_4.xlsx-GO_ADHD_AB-Unnamed_30
Genes (159): ACVR2A, ADAMTS2, ADGRL1, ADORA1, AMIGO1, AP2M1, APOH, ARHGEF10, ARHGEF7, ARPC3, ASPNAT, ATP23, BTBD9, CARD8, CATSPER3, CCDC40, CCL22, CDK5, CENPT, CEP44, CFL1, CHMP5, CHRNA3, CHRNB1, CIART, CLRN1, COL11A1, COLEC11, CORO1C, CRYBB3, CTDP1, CTNNB1, CYP27B1, DAB2IP, DAPL1, DLL1, EDN1, EDN3, EIF4H, EIF6, ELMO2, EPHA5, EPHB2, FCN1, FERMT2, FGD4, FGF10, FGFRL1, FOXC2, FOXF1, FOXH1, FOXO1, FUT9, FXYD5, GATA4, GLRA1, GNGT1, GOLPH3L, GPR63, HEXB, HNRNPC, HP1BP3, HSP90AA1, ICE1, IFIH1, IFT122, IL24, INSIG2, IQGAP1, IRS1, ITGB2, ITGB5, ITPR1, JAG1, JAK2, KALRN, KCNAB2, KCNJ11, KCNJ3, KIF16B, KMT5A, LDB1, LOXL3, LRRK2, MEN1, MNX1, MYO1G, MYO3A, MYO3B, NAV3, NDE1, NEBL, NEDD4L, NFATC2, NOCT, NOTCH1, NR4A3, NRP1, NSF, OAS3, PABPC1L, PALS1, PCDH8, PDE4D, PIAS2, PLCG1, POLR3GL, PPARD, PPARGC1A, PPP1R15B, PREX1, PRMT5, PRPF8, PRSS1, PTPN14, PTPN23, PXN, RAB27A, RAB5B, RAD51C, RANBP2, RNF4, ROCK1, RPL36, RTEL1, SAE1, SCARB1, SCN7A, SERPINF1, SGSM3, SIN3A, SIRT2, SKIC8, SLC1A2, SLC28A3, SLC37A2, SMARCA4, SMYD2, SOCS1, SP8, SPARC, SPRY2, SUMO1, TBR1, TBX20, TCOF1, TEX14, TIMM9, TIPIN, TMEM230, TP63, TRIM28, TRMT11, TRPV4, UBR5, UIMC1, VPS18, WNT5A, ZBTB16

Column: NIHMS1554664-supplement-Sup_DataSet_4.xlsx-GO_ADHD_AB-Unnamed_31
Genes (154): ACTB, ACTN4, ACTR2, ACVR1, ADAMTS1, ADCYAP1R1, ADGRE2, ADIPOQ, ANGPT2, APH1A, ATP1B1, AURKA, C3, CAMKMT, CBY1, CCND1, CD209, CDC5L, CDON, CENPT, CIT, CLASP1, CLOCK, CRYBB1, DAB2IP, DAPK3, DCSTAMP, DNAJA3, DOCK4, ECM1, EDN1, EDN2, EIF2AK4, EPHB2, EPHB3, ERBIN, ERCC2, ERLEC1, F2RL1, FCGR2B, FN1, G3BP1, GAD2, GEMIN2, GHR, GLI2, GLRA1, GOLGA2, GOLGA4, GREM1, GRIK1, HAX1, HCN1, HEYL, HIPK2, HMGB1, HMGCR, HNRNPM, HRG, HSP90AA1, ICA1L, INTS13, ITCH, KAT5, KAT8, KCNJ13, KIF16B, KIFAP3, KMT2D, LEF1, LIN28A, LRP2, LRRK2, LSM1, LUZP1, MAP2K4, MAPT, MCUR1, MEF2C, METTL22, MFN2, MLH1, MTMR2, MUC13, MYO9B, MYOCD, MYOM1, NCK2, NKX2-1, NLE1, NOX4, NPRL3, NR5A2, OPN1SW, OTUB2, PCNA, PHAX, PIGR, PINK1, POLB, POLM, PTGER3, RAP1GAP, REEP1, RELA, RPS26, RPS27A, RPS6KB1, RRM1, SAMTOR, SASH1, SC5D, SCARF1, SDC2, SEC61B, SETD2, SETX, SFRP1, SFTPA1, SHANK1, SKI, SKIL, SLC12A3, SLC30A4, SLC37A4, SLC8A3, SMAD3, SMAD7, SMARCA4, SOS1, SPRED2, SRP54, SSH3, STK39, STUB1, SZT2, TAX1BP1, TBC1D32, TBX5, TP63, TRIM9, TRPC6, TTC21A, TUBA1B, TWF1, UBASH3B, VDR, VRK1, VTI1A, WNT1, WNT5A, ZBTB7B, ZC3H8, ZNHIT6

Column: NIHMS1554664-supplement-Sup_DataSet_4.xlsx-GO_ADHD_AB-Unnamed_32
Genes (145): ACHE, ACTR3, AGO2, AGR2, AGTR1, AIPL1, AKAP6, AKT2, ANK3, ANXA1, AP1B1, ARFRP1, ARHGEF10, ASTN2, ATP2A2, ATP2B1, ATR, AVPR1A, B3GNT4, BIRC5, BMP4, BUD23, CAMSAP3, CCNT1, CD200, CDK13, CFAP20, CHD4, CHRAC1, CHRNA9, CLASP1, COX17, CSRNP1, CTNNB1, CYBA, DAG1, DBF4B, DCTN6, DEPDC5, DICER1, DNM2, DPH2, DRD3, DUSP3, DYRK2, EAF1, ECT2, EIF3A, EMILIN1, ENO1, EPB41L5, EPHA7, EPS15, ESR1, EYA2, EZH2, GCG, GIPC1, GLI2, GNA13, GNAI3, HACD3, HIPK2, HNRNPM, IFNG, IFT122, IFT140, IGF2BP2, KCNMB1, KCNV1, KIF2A, LAMA5, LAMP3, LETMD1, LIFR, LRP2, LRP5, MACO1, MAGI1, MAN1C1, MAVS, MBD2, MED20, MEF2C, MEGF8, METTL21A, MIOS, MTOR, MVK, MYO10, NDN, NFIL3, NID1, NLE1, NLK, NOLC1, NPRL3, NRG1, P4HA1, PANK2, PCSK5, PDGFRA, PENK, PHF5A, PINK1, PKD2, POU1F1, PPP2CB, PPP2R2B, PTPN2, PTPN3, RAB29, RAB5A, RAC2, RFX3, RPS6KA5, SGCG, SHANK2, SHC2, SHISA7, SIPA1L1, SIRT1, SLC28A2, SLF1, SLX4, SMAD6, SMARCC2, SNCB, SNX16, SOSTDC1, SPINK1, STXBP1, SUFU, SUMO1, TBR1, TBX1, TIMP3, TSG101, UVSSA, VPS35, VTI1B, WAC, WNT5A, XRCC5, ZDHHC3
